Source: Rummagene, which extracts columns of genes from supplementary tables. Genes are given as human symbols even where the study used another organism, and not in the table's order.

Genes (7): CYBB, MPO, NOX1, NOX3, NOX4, NOX5, XDH
Column: ars.2015.6433.nxml-Table-Enzyme
Caption: a particular pattern of activity regulation, tissue expression, type of ROS produced, and function (**Table 2**)  NOXs: Isoforms and Tissue ExpressionNOX1NOX2NOX3NOX4NOX5DUOX1/NOX6DUOX2/NOX7

Genes (5): CYBB, NOX1, NOX3, NOX4, NOX5
Column: ars.2015.6433.nxml-Table-Isoforms
Caption: a particular pattern of activity regulation, tissue expression, type of ROS produced, and function (**Table 2**)  NOXs: Isoforms and Tissue ExpressionNOX1NOX2NOX3NOX4NOX5DUOX1/NOX6DUOX2/NOX7

Paper: PMC4657512
